Paper: PMC10308318
Gene lists read by software from the paper's tables and supplementary files (Rummagene). Names were converted to human gene symbols, whatever the organism studied; row order is not kept.

Column: v1.xml-Table_1-Component
Genes (8): C5 C3 C12orf57 C7 C4A C2 C6 C9
